Paper: PMC5740504
Source: Rummagene, which extracts columns of genes from supplementary tables. Genes are given as human symbols even where the study used another organism, and not in the table's order.

Column: MSB-13-956-s006.xlsx-EV5-Gene
Caption: gene expression data before and after the knockdown of each of these genes (Appendix, **Table EV5**)  Table EV5  Click here for additional data file
Genes (12): ACADM, HCST, SCD, GNMT, SDHA, PTEN, SLC9A3, SGPL1, GYS1, HDC, MAT1A, PDE1C

Column: MSB-13-956-s005.xlsx-EV4-MTA_scores_for_metabolic_predicted_tumor_supressors
Caption: It also includes 34 metabolic genes that are present in the human metabolic model (**Table EV4**)  Table EV4  Click here for additional data file
Genes (1406): ALDH2, RPIA, SLC43A2, SLC35D2, GYS2, MGAT3, PLCB3, NOS2, SCLY, ALOX15, SCP2, SARDH, HNMT, PRDX3, ATP5MC1, LPL, NT5E, PPCDC, MGAT4A, PLA2G4A, RDH10, PSPH, AOC2, CDS2, NME1, PLCH1, ALDH5A1, MIOX, ACOX2, ABCC3, MAN2B1, GDA, UAP1L1, NDUFV2, PIK3C2G, PDE1B, CDIPT, UCK2, MSMO1, SLC33A1, PIGV, DGKG, PRPS1L1, SULT1A2, SLC18A3, EPX, MAN2A1, DGAT1, ALG12, GPT, FTCD, PLCG2, PRPS1, AMT, SLC12A2, SPTLC1, ATP1B3, CSAD, GCDH, SLC22A1, GPX3, SUCLA2, MPI, PCYT2, NAGS, NDST3, SLC6A13, PFKM, ABCC5, ADH5, SLC26A11, IDH2, AHCY, CDO1, SLC6A12, HS3ST3A1, CYP11A1, DNMT3A, GUCY1A1, DNMT1, AASS, ATP5F1A, OXCT1, SLC35B4, ENTPD3, ST6GALNAC5, HS3ST4, AANAT, TPH2, SLC25A11, AK3, PIK3R3, ACAD11, PTGIS, FLAD1, RRM2, KYAT1, SC5D, PTDSS2, SEPHS2, PLOD3, SLC5A2, PDE7B, PHGDH, PDE4B, SLC29A1, SLC6A9, ACAA1, SLC35D1, GBA1, SLC2A2, DGKA, IP6K2, GUCY2F, ST6GALNAC6, GALNT8, ACOT8, CRAT, NDUFS7, SLC16A8, CHST14, CA5B, DPM3, PIP5K1A, AGA, GCNT3, PIK3CG, OCRL, INPP4A, PLCD1, PIK3C2A, PDE6C, PRDX2, PEMT, SLC19A1, NDUFV3, ATP6V1A, LDHA, SLC25A4, SLC26A2, ALG1, PKLR, PPOX, CYP1B1, EXTL2, PRODH, HS2ST1, UAP1, GK, CYP24A1, MGST3, PIK3R2, AQP9, UGT2B28, CYP2A6, HAL, GAMT, SLC26A1, IMPA2, B3GNT3, SLC13A5, ALAD, NDUFB1, PTGS1, HAS3, HSD17B4, SLC26A8, SPTLC2, AGPS, SLC1A2, ADSL, SULT2B1, SLC6A6, FUT8, C1GALT1, SLC25A12, ALDH1A3, GALNT15, NDUFA5, CHST6, ITPKB, ADK, CYP3A4, MDH1, SLC2A8, SGPL1, ACYP2, GUSB, DGKQ, MT-CYB, INMT, PLCB4, TXNRD1, MLYCD, B4GALNT1, HGD, ST3GAL2, SUV39H2, COX7A1, BAAT, AK2, COX7A2, PGK1, SLC2A12, CYP2A13, HIBADH, CHKA, ST3GAL4, HSD11B2, PLA2G2E, BLVRB, HMOX2, SPCS2, ACOT12, GUCY2C, RDH5, GNPDA2, PLA2G5, AMD1, NDUFB5, HMGCR, SLC5A8, ALDOA, BTD, CTSA, XYLB, LOC102724197, DPYSL2, CA9, GALNT1, LGSN, ADCY2, UGDH, SGMS1, B4GALT3, ST3GAL1, PNPO, DCT, SDS, AGPAT5, PLPP1, CA13, NDUFA8, PIGS, SLC32A1, RPN1, COQ6, SLC25A6, MAT2B, PIGF, SLC17A1, IDH3B, DLST, HCST, PAH, AKR1C4, ATP1B2, SULT1A1, ADCY7, COQ2, ACSS2, ADCY9, ACHE, PIGX, CYP2C19, DPM1, GCSH, PYGB, PPAT, TH, ST3GAL5, THNSL1, ALDOB, SLC43A1, NDUFB7, SLC9A2, PLD2, ATP1B4, EHMT1, GALK2, XDH, GATM, MTR, RDH8, ATP6V1H, EBP, PDE6B, ALDH1A1, NDST2, ACACA, ENTPD5, ADA, GALNT6, THTPA, SLC9A5, HEXA, HS3ST3B1, SLC35B2, B3GNT7, PYCR1, LGALS13, UCP1, GCNT1, PCYT1B, FDPS, FPGS, ATP6V1E1, TMLHE, CHST2, SDHA, PDE2A, AMACR, SLC14A2, CYP11B1, SLC5A1, SLC34A3, CYP7B1, CYP1A2, DGKZ, GLDC, FASN, ASL, ATP2B1, ALOX15B, PFKFB1, ACSL4, MDH1B, MAN2A2, NDUFB10, CYP4F2, PYGL, PCCB, ABCB4, B3GALT5, DPYD, SLC25A19, ATP6V0C, PAICS, HIBCH, CHDH, MAN1B1, RRM1, DHCR24, PDE6H, CYP39A1, MTHFS, GALNT5, ATP1B1, SLC4A8, B4GALT2, AHCYL1, AK1, CHST4, ME1, SLC5A10, ST6GALNAC3, PIK3R1, CHIA, ETNK2, SLC5A5, ADCY6, AGPAT4, CANT1, ATP6V1B2, UQCRFS1, PCYT1A, SLC12A5, PDHA1, COX8C, GALNT14, PGS1, IVD, QDPR, BPGM, SLC6A8, ASAH1, ALPG, DAO, MVK, PDE1C, SLC35A2, GLS2, NAGLU, IDI2, SLC25A21, SLC37A4, PLA2G6, COQ7, CYP11B2, GLA, SLC9A7, GK2, FUT3, MGAT5, FADS2, ALAS1, CYP4A11, ATP8A1, ALDH7A1, CEPT1, ALDH3A1, DGKD, SLC13A2, B3GNT6, ATP5F1C, IMPDH1, ACAD9, BLVRA, SLC2A14, SLC26A7, OLAH, BPNT1, SCD, PLA2G12A, CAD, GLUL, SLC35C1, GPT2, GAD2, MVD, SLC20A2, COX4I1, CH25H, SGSH, PDHX, ATP2B2, SUCLG2, UQCR11, FADS1, HK1, PLCB1, GLRX, NDUFB3, NDUFB6, CA2, ALOX5, PLCZ1, ATP5PF, ENTPD4, HAO2, GSTZ1, SLC27A2, INPPL1, MGAM, B3GAT2, ACO1, PIKFYVE, PHYH, UGT1A8, SLC10A1, SLC4A9, ACO2, ALG3, SLC7A5, MCCC2, ALG6, PYCR2, CPT1C, ACSL3, DOT1L, AK5, SLC25A22, ACY3, AK7, SLC20A1, QPRT, CYP3A43, TREH, DGKB, HSD17B1, PIGC, SUV39H1, DGKH, NDUFS1, DMGDH, NPR2, MTMR3, SPR, PRDX1, GPD1, ENO2, ENPP2, HSD17B10, BHMT2, B4GALT7, SLC1A1, SLC6A1, PAFAH1B2, MOGAT1, SLC22A4, GPAM, SLC2A9, UROD, RDH16, SLC12A3, PIGZ, OGDH, SLC34A1, CPT1A, SLC19A3, GALK1, GFUS, ALG10, ENTPD2, CLC, GPI, COX6A1, NDUFA9, ACOT2, ATP6V0D1, PTS, PNMT, ATP6V1B1, DUOX1, SOD3, GALE, RDH13, INPP5J, ADCY1, SLC4A3, SLC28A1, PPA1, NDUFA10, SLC5A11, CYP2C9, P4HA2, HMGCS1, ACSM1, SLC35A3, ATP5MF, PDE4C, DLAT, INPP1, IMPDH2, ESD, ACAT1, ST3GAL3, A4GALT, PTGR3, GYG1, P4HA1, SLC12A6, HSD17B3, SEPHS1, PANK3, DPM2, PDE11A, MCEE, SLC2A7, TKT, UQCRC2, PLA2G10, PIP5K1C, ATP5PD, PIGP, GMPR2, PIP5K1B, GUK1, TPO, SLC25A27, PYGM, SLC25A26, B3GNT4, GAPDHS, IP6K3, AMPD2, NDST1, ENTPD6, HSD3B2, DPAGT1, SLC14A1, GPD2, SAT2, ALPP, GSS, CTH, SLC25A15, TM7SF2, CERK, NEU2, NUDT9, SLC38A3, UMPS, SLC4A7, PGD, NME7, AGL, ST8SIA1, HAS2, ATP6V1G3, SLC16A1, INPP4B, ADCY3, PGM1, GALNT4, COX7B2, UROC1, TPH1, DBT, MTHFD1, ALG2, SLC1A4, DUOX2, NDUFAB1, FDFT1, PTDSS1, GART, CYP7A1, LIPF, SLC16A3, ENTPD1, AMY1A, COX6A2, ADH7, ATP6V0D2, NMNAT2, LIPG, CYP4F8, ASS1, MPST, GALNT13, CD38, ETFB, PCBD1, COX7B, NDUFS2, SLC27A5, SPCS3, NT5C, HMGCS2, UXS1, AKR1B1, AGPAT2, PGAM1, PLA2G2A, DBH, ST6GAL1, ABCC4, SLC25A1, TYRP1, CYP3A7, SLC8A2, ACLY, SLC16A2, ACSL5, SLC2A13, PDE1A, PKM, SLC7A10, GALNT10, NT5M, TAT, SLC38A2, GNMT, ALPL, HMOX1, HK3, SLC25A14, SLC4A5, SLC17A2, P4HB, PFKFB3, SLC27A3, AACS, NADSYN1, LDHC, GLS, NT5C2, PPCS, NDUFA3, PGGHG, DHFR, PIGH, SLC1A7, CYP2E1, ALDH3B2, MGAT4B, GAD1, IDH1, TST, MAN1A2, HSD17B8, MAT2A, PGAP1, GBA3, GPAA1, RBKS, TKTL1, UPP2, CES2, ATP1A1, SMS, PFKP, UGT1A10, XYLT1, GMPR, PDE6A, SLC1A6, ALDOC, HSD3B1, NME6, FPGT, GOT1, CYBRD1, NDUFS6, GPAT4, CKM, NEU1, ARG1, CHKB, ATP1A3, CYP21A2, FOLR3, CYP2F1, CHPT1, PDE5A, GMPPA, CYP46A1, HPD, PLCG1, SLC12A7, NNMT, AMY1C, B3GALT6, GALNT7, COASY, DPYSL3, ETFDH, SLC25A5, SLC3A1, ABO, PISD, SLC13A4, ATP5F1D, NDUFA6, EXTL3, ATP6V1C2, AICDA, CHST1, HAS1, CYC1, GALT, SLC2A6, ADSS2, SLC34A2, PDE4A, DCK, PDE3A, G6PC3, SLC6A3, PSAT1, TK1, SLC38A4, PFAS, TK2, GUCY1A2, CYP19A1, SDHC, ECH1, PCCA, EHHADH, PTGES, GALC, PIP4K2B, SLCO2B1, PGM3, SLC8A1, SLC5A7, STARD3, UGT2B4, CHST5, ETNPPL, ENPP1, AMPD3, UPP1, PIP4K2C, PIGA, SLC7A1, LCAT, CYP2D6, CYP8B1, CA4, PRODH2, RENBP, B4GALT5, CPT2, PLCB2, ADCY8, CA14, GALNT9, GMPPB, GNPDA1, CPS1, PLCD4, GCAT, UGP2, SEC11C, TCIRG1, ADSS1, PIGU, BCKDHB, B3GNT2, PNLIP, SLC35A1, ALOX12B, KHK, LTC4S, PGM2, SETD7, PCK2, GMDS, DAD1, SLC13A3, RHAG, HS3ST1, DUT, NDUFA13, CROT, ALDH6A1, GGT5, SULT1A3, ATP5MC2, SLC16A7, SUCLG1, PAPSS1, SLC22A5, ALDH3B1, FAH, PIPOX, PNLIPRP2, AUH, AMPD1, IDS, PIK3C2B, GOT2, IDI1, SLC25A3, SLC17A4, PDXK, CDS1, ELOVL4, B3GNT5, SLC38A1, HAGH, MMUT, TKTL2, CNDP1, SGPP1, NDUFB9, SLC1A5, ME3, COX6B1, ATP5MC3, B3GAT1, SLC17A6, GYS1, MAT1A, TYMS, GFPT2, SLC4A4, DLD, HS3ST6, HAAO, SLC22A2, GCK, SLC23A2, ATP6V0E1, CA7, ODC1, GUCY1B1, NANS, ACP1, COX5B, ADH1C, SLC17A5, ACY1, PIK3R5, AMY2A, IPMK, GSR, ACAD8, VNN2, SPHK2, SOD2, ACAT2, AGMAT, G6PD, MGLL, PGLS, TUSC3, PLA2G3, H6PD, LSS, SLC18A2, HS6ST1, CKB, HS3ST2, RDH12, CHST3, UST, LDHAL6A, COMTD1, GGT1, NME4, PRPS2, TDO2, COX4I2, ATP6V1G1, ACADM, PNLIPRP1, CS, SLC2A1, INPP5E, UGT2B17, GPX6, SLCO1C1, NT5C3A, SLC7A2, AMY1B, ALDH4A1, PDE6D, PIGK, GALNS, MAN1A1, PFKL, SLC15A2, PMM2, SLC7A7, NME2, SLC5A3, UQCRC1, MGAT1, DDC, ATP6V1G2, ATP2B4, SLCO3A1, GPX2, PLCL1, GSTM1, ENO3, NDUFB4, SLC6A5, B3GALT4, FCSK, UQCRQ, LCT, ATP6V0A1, GGPS1, SLC7A9, B4GALT1, COXFA4, ALDH1A2, HSD17B2, SULT1E1, ALOX12, ADCY4, GGH, PPA2, SLC17A7, SLCO2A1, GLUD1, ATP6V1D, HAO1, CTPS1, NDUFB2, PDXP, SLC23A1, HK2, PMM1, DOLPP1, HKDC1, TYR, CHSY1, HADHA, HEXB, LDHB, PAFAH1B3, GPX1, SLC28A2, COMT, ECI1, SLC26A3, PFKFB2, PTGDS, GPX4, SLC5A12, SYNJ1, TGDS, HADHB, COX6C, ACYP1, GCNT2, CHAT, ASMT, SLC10A2, BHMT, HDC, PLCD3, GRHPR, MANSC1, NDUFV1, ATP5PB, MPO, PIK3C3, CBR1, PIGQ, SLC29A2, CLYBL, GALNT2, NDUFC2, SLC2A10, SLC16A10, ATP5F1B, ATP6V1C1, NME3, SLC18A1, PDE8B, SLC22A3, CPOX, ASRGL1, ARSB, ATP6V0A4, CHIT1, COX7A2L, NDUFS5, PLA2G2D, TPK1, CDA, ATP4B, IDH3A, SLC24A1, SLC24A3, RPN2, HSD3B7, SDHD, NAGK, ATIC, HSD11B1, VNN1, MAOB, PLA2G2F, AMY2B, ALDH1B1, NDUFS4, SLC29A3, PDE10A, LDHAL6B, A4GNT, PIGB, DEGS1, HSD17B7, MOGAT2, PLCXD2, HAGHL, PLPP3, SULT2A1, DCTD, CYP2C18, MTHFD1L, ATP5F1E, OPLAH, TBXAS1, SLC25A18, PDE9A, SLC6A7, DHCR7, PLPP2, SLC9A1, PIK3CA, ACOX1, HLCS, GAPDH, TRDMT1, LRAT, IDUA, EXT2, DTYMK, CYP17A1, AKR1D1, LTA4H, ECHDC2, NDUFC1, KMT2C, ADH1A, CYP27A1, SLC27A1, MDH2, SLC2A11, ADH4, ALDH9A1, GCLM, ST6GALNAC2, BCO1, CPT1B, COX7C, DPYS, PFKFB4, PIGT, SRD5A1, ALPI, ABAT, CMPK1, SI, AQP8, SLC4A10, ACP2, RPE, GNS, SLC7A3, GUCY2D, SLC26A6, UPB1, CMAS, EXT1, UGT2B7, GLB1, GCLC, RDH14, SLC6A4, ATP6V1F, DGKI, PIP4K2A, PAPSS2, NAGA, INPP5D, SLC27A4, NDUFA12, GALNT12, CTPS2, CA5A, NT5C1B, CA3, ITPKC, AADAC, PDHB, ADHFE1, KMO, PMVK, BCAT1, SORD, SLC9A8, SLC7A11, SHMT2, ABCA1, UQCRH, NDUFA2, SRD5A2, SRM, ATP10A, NPR1, MTAP, KDSR, CYP4F12, DGKE, FOLR1, GANC, ACACB, SLC25A10, DDOST, PDE6G, GYG2, ADH6, BBOX1, PLA2G7, SLCO1B1, PDE7A, ATP6V1E2, NOS1, SOD1, ACOX3, GAA, PIGW, MMAA, HMBS, NDUFA1, SLC25A2, RHBG, NDST4, MAN2C1, CKMT2, GALNT3, ATP1A4, ST6GALNAC1, PAFAH1B1, KYNU, ACAD10, PLD1, PIK3CB, CYP2C8, GNPNAT1, MGST2, SLC5A9, TPI1, AGPAT3, NOS3, ADH1B, ITPA, NDUFS8, AGPAT1, FBP2, CHST7, SLC36A1, NSF, TMEM54, SEC11A, AKR1A1, SLCO1B3, DNMT3B, NDUFS3, PTGS2, MCCC1, B3GALNT1, RFK, DCXR, GLRX2, ST8SIA5, OXCT2, SHMT1, FUT1, PLOD1, PGAM2, UCK1, SQLE, SLC17A3, NSDHL, NUDT5, ETNK1, MANBA, UCP2, BCKDHA, UGCG, SLC4A2, GBGT1, ATP1A2, ACSL1, CYP51A1, SLC9A4, SLC7A6, ATP4A, RWDD2A, GMPS, PANK2, SLC24A4, SYNJ2, ENO1, DGUOK, AKR1C1, CYP4F3, EHMT2, AMDHD2, SUOX, DGAT2, SMPD3, SLC8A3, ACMSD, SLC13A1, SLC5A6, ASNS, BCAT2, CRLS1, SLCO1A2, SLC2A5, IDH3G, XYLT2, SOAT1, GBE1, CYB5D1, COX8A, SLC2A3, ALDH1L1, PGK2, GFPT1, ALDH18A1, ABCB11, ATP6V0B, SLC26A9, SETDB1, PYCR3, ARSA, ALG8, PDHA2, SLC12A1, AADAT, MTHFD2, B3GNT8, OAT, GNPAT, SLC9A3, PIGM, SLC25A13, ATP6V0A2, CYP27B1, SLC28A3, TXNRD2, HADH, PNPLA4, ATP5MG, NNT, IREB2, SLC24A2, CYP3A5, ATP2B3, FBP1, SLC38A5, SLC3A2, BDH1, B3GAT3, PANK1, CBS, SLC25A20, MT-CO2, ANPEP, ATP5ME, SETDB2, APRT, AOC3, CHST13, EXTL1, ACADSB, DHODH, AGXT2, DDO, GCH1, NDUFA11, ETFA, SLC26A4, ENPP3, CHST12, CERT1, ASPA, SLCO4A1, ACSS1, PLOD2, UCP3, FUCA2, SAT1, NEU4, HPRT1, NDUFA7, MOXD1, ADCY5, IP6K1, OTC, TALDO1, QTGAL, UQCRB, GALNT11, SLC7A8, NMNAT3, PIGO, SLC12A4, GLO1, CKMT1B, CHST11, PDE3B, CA1, PCK1, PHOSPHO1, ALDH3A2, SLC4A1, SLC6A14, PLA2G1B, GCNT4, GAL3ST1, AGXT, SLC6A2, RDH11, MGAT2, ALG5, GNE, G6PC1, PLPBP, PTGES2, LDHD, SLC19A2, UROS, AOX1, CA12, SLC6A11, NUDT2, ST3GAL6, SPCS1, HMGCLL1, PI4KA, IMPA1, ARG2, COX5A, HS6ST2, COQ3, PI4KB, INPP5B, PIGL, MAOA, ALAS2, CYP1A1, SLC2A4, LALBA, ABCC1, HS6ST3, GLUD2, SLC25A16, IDO1, SLC1A3, G6PC2, SLC17A8, PDE8A

Column: MSB-13-956-s007.xlsx-EV6-Unnamed_3
Caption: the flux of 25 reactions, and a decrease in the flux of six reactions (**Table EV6**)  Table EV6  Click here for additional data file
Genes (12): SOD2, ACO2, PCK1, B3GNT2, DLAT, PCK2, AGXT, B3GNT3, PGLS, ME2, BCAT1, FH

Column: MSB-13-956.nxml--Gene
Caption: of the 34 metabolic genes examined via these MTA analyses is presented in Table **1**  34 candidate metabolic tumor suppressor genes in colorectal cancerFUT9AKR7A2CATPTENPIK3CDFUCA1PLCE1STSSDHBMAN1C1MTHFRPIGNFHPLA2G2DSLC18A2LIPCCYP2C18HMGCLACADSPANK4COX6B2PDE4DECHS1INPP5AITPKASLC25A4HS3ST5FECHME2NADKNDUFB8NMNAT1PAFAH2PC
Genes (34): FECH, CYP2C18, MTHFR, CAT, MAN1C1, FUCA1, STS, AKR7A2, INPP5A, PDE4D, PANK4, PLA2G2D, ME2, PTEN, COX6B2, HS3ST5, SLC25A4, PIGN, NDUFB8, NMNAT1, PC, ACADS, FUT9, SDHB, SLC18A2, NADK, ECHS1, PAFAH2, FH, PIK3CD, ITPKA, PLCE1, HMGCL, LIPC

Column: MSB-13-956-s004.xlsx-EV3-Gene_Name
Caption: (and thus, likely to enhance tumor progression; see Materials and Methods, Fig 1A and **Table EV3**)  Table EV3  Click here for additional data file
Genes (175): SEMA4G, PLCE1, ARHGAP28, CLRN3, FIG4, ZDHHC18, CAMK2N1, ENPP6, STOX2, KIF1B, CLN8, KBTBD11, ACADS, SUMF1, PIGN, ARMH3, SDHB, EPB41L4A, ECHS1, CALY, CASP9, MFN2, PRKN, TBC1D1, XKR8, NADK, CPTP, CALM3, BLNK, RBFOX1, PACRG, ADGRV1, ID3, EPN1, RERE, E2F2, RELCH, TDRP, ZNF132, PTEN, MTHFR, ACTR1A, IL2, ERBIN, MICOS10, EFNA5, PDLIM1, FECH, MCC, MTNR1A, PTPRH, CD164, RER1, PER3, STX12, SLC25A4, ZNF671, LDLRAP1, ELAC1, MKRN3, ME2, PHACTR4, CP, SERINC2, FBXL15, C1QTNF12, CAPZB, FUT9, CLCNKB, FH, DISP2, WDR1, GPATCH3, CHMP2A, EIF4G3, CASZ1, ECE1, CNNM1, ZNF436, STPG1, NBL1, WDTC1, TPRG1L, BSDC1, PPP1R14D, PC, TNFRSF11A, ZNF154, PDE4D, CASP3, TRAF3IP2, WASF2, SORBS2, KL, NDUFB8, PAOX, ZNF135, LRP1B, RNF180, RNF152, CLSTN1, MED18, ERBB2, ZNF549, AKR7A3, TLR3, COX6B2, PIK3CD, APC, MUL1, ZNF304, PWWP2B, BMF, DNAJC11, STS, KLKB1, GLTP, RPS6KA1, ARHGEF16, PLA2G2D, LUZP1, CYP4V2, MTFR1L, C6, VAMP3, TMEM82, ZNF596, KIAA2013, TENT5B, AKR7A2, ZNF784, SPINT1, SMAD4, PINK1, USP2, TAS1R1, HMGCL, HPS1, ARHGAP35, NMNAT1, SLC18A2, ITPKA, TCF7L2, AVPI1, HES5, CLCNKA, ZNF578, ZNF552, TSPYL1, INPP5A, PANK4, ZNF418, CD52, ATP8B1, CYP2C18, ATP5IF1, PAFAH2, FAM149A, PADI2, VPS13D, FAS, NKX2-3, DHDDS, SMPDL3B, HES2, MAN1C1, LIPC, SDF4, FUCA1, SOCS6, GPR26, CKMT1A, GNB1, HS3ST5, CAT

Column: MSB-13-956-s003.xlsx-EV2-Gene_Name
Caption: lower copy number in the tumors compared to the healthy samples (Q‐values < 0.25, **Table EV2**)  Table EV2  Click here for additional data file
Genes (323): CPEB3, AVPI1, ZNF415, HMX3, ECHS1, LRP1B, LAMA1, ARHGAP35, A1BG, ZNF549, CCNDBP1, ACADS, IRF2, RNF180, FAS, MTNR1A, TMEM240, TAS1R1, ZFYVE27, WASF2, ACTR1A, PJA2, TRIM63, SEMA4G, C1QB, NIPA2, CNNM1, TUB, TCERG1L, MTHFR, DISP2, GLTP, GPR26, ATP5IF1, SMAD4, XKR8, SDHB, CALM3, CLSTN1, CLRN3, CD164, PNRC2, FSIP1, RELCH, CCBE1, SLC25A46, ZNF772, MUL1, PDLIM3, EFNA5, PIGN, ERBB2, LYSMD3, PLA2G5, FBLIM1, EPHA7, POPDC1, CHMP2A, USP2, ZNF418, ZNF135, BAHD1, RERE, CAT, ATP8B1, TSLP, ZNF154, CKMT1B, EXTL1, SH3BGRL, FECH, STOX2, FUCA1, PER3, KL, MMP23B, GBF1, AKR7A2, ME2, ENPP6, CP, CDC42, PLA2G2C, TSPYL1, ZNF44, PHACTR4, TENT5B, SYT5, NMNAT1, MCC, CYP2C18, MEF2C, C1QA, DNAJC11, PANK4, SPINT1, SLC25A4, DOCK1, TRAF3IP2, LGI1, FH, HMGCL, GOT1, TBC1D12, CLCNKA, GPATCH3, BLNK, LOXL4, ZNF552, ESPN, ZNF134, CHD5, MAN2A1, WDR17, INPP5A, SFRP5, PC, CASP7, WAS, CNR2, FBXL15, FAM110D, MACIR, ST8SIA4, MFN2, AKR7A3, FAM149A, ARHGEF16, CDA, MED18, SMPDL3B, E2F2, ARMH3, CLN8, PAOX, FAM43B, CYFIP1, SLCO4C1, FBXW4, SOCS6, FRAT1, SORCS1, SUMF1, PTEN, WDR1, MTFR1L, LDLRAP1, CNNM2, RNF152, ZNF582, GNB1, KIF1B, MAPK4, RBFOX1, DHDDS, CASP3, TMEM50A, SNX2, PWWP2B, CAPZB, CAMK2N1, ADGRA1, KBTBD11, ZSCAN18, SORBS2, MAN1C1, BORCS7, CLCNKB, LUZP1, TBC1D1, VPS13D, HES2, PRKG1, NDN, LZIC, ZFYVE1, ZNF578, ZNF304, SLC18A2, SH3BGR, CYP4V2, HS3ST5, PLA2G2D, KIF17, NRAP, KIAA2013, NBL1, PPP1R3C, ZIK1, CCDC106, PADI2, CLC, SLC2A5, PLCE1, HSPB7, ITPKA, FAM53B, HES5, SORCS3, SNAP23, BMF, IL2, TLR3, SLC25A34, KLKB1, TCF7L2, GPR15, DLGAP2, ARHGAP28, CD180, RAB42, WDR37, GABRB3, PEG3, SESN2, EPN1, WDTC1, GPR12, MCHR2, LIPC, ASB5, ANGPTL7, TCEA3, STPG1, ZDHHC18, TPRG1L, OSTM1, C6, C1orf21, SDF4, CPTP, WBP1L, CKMT1A, ZNF528, ADGRV1, MKRN3, SLC25A3, ERBIN, SI, NKX2-3, HPS1, PAFAH2, EPB41L4A, ZNF596, TNFRSF11A, LHPP, CALY, ELAC1, CSMD1, ZNF667, LTK, ID3, ADRB1, EMX2, ZNF132, C1QC, STX12, STS, CYP2C8, LIX1, SLIT1, TMEM82, PRKN, DLGAP1, HIF1AN, ACADSB, BSDC1, C1QTNF12, CASP9, HMX2, MARCKS, ZNF471, APC, ZNF671, VAMP3, PINK1, RNF186, CASZ1, PACRG, CAMK4, TDRP, CD52, GRIK2, ECE1, PIK3CD, EIF4G3, FRK, FIG4, PDLIM1, GPM6A, NADK, COL17A1, ATRNL1, ATP5MK, CPXM2, FUT9, MASP2, ZNF436, C10orf90, CDKN2B, CRTAC1, RPS6KA1, NUDT12, PTPRH, COX6B2, SORBS1, AR, NDUFB8, PDE4D, TMEM200B, PAPSS2, SERINC2, FFAR4, PPP1R14D, VPS39, CAST, RER1, FHL5, ZNF274, MICOS10, IFIT2, SLC35G1, ZNF784
